Source: Rummagene, which extracts columns of genes from supplementary tables. Genes are given as human symbols even where the study used another organism, and not in the table's order.

Genes (27): WDR49, WDR74, TFCP2L1, SSBP3, RETN, ICA1, COL1A1, PLEKHG2, SELENON, HPGDS, CYBB, PDGFD, CCL4, COL1A2, TUBA1B, FGFR1, NRGN, CCL23, TNFRSF10D, RSPO3, COL3A1, P2RY13, S100P, PLAC8, IGFBP2, FKBP1C, ITGAM
Column: 13059_2024_3334_MOESM5_ESM.xlsx-IPF-1-gene

Genes (27): SERPINB5, RNF175, GGTA1, FABP3, DHCR24, MT2A, AQP3, LUM, WFDC2, MSMO1, SPINK1, RIPOR2, NFE2L3, FCN1, NMB, SPINT1, DNAH5, PROCR, CYP51A1, PDLIM1, KCNMB1, DEFB1, POLG2, MYL6B, COXFA4L3, LDLR, FOLR3
Column: 13059_2024_3334_MOESM5_ESM.xlsx-IPF-2-gene

Genes (34): THRB, ZBTB16, SH3RF3, CCL7, ATP2B4, SCGB3A2, SLC28A3, RAC2, MATK, GEM, CD9, PKP2, CRIP1, LPL, CLEC5A, TPPP3, BPIFB1, MMP7, CHIT1, PPBP, FBP1, CCL24, CHI3L1, SCGB3A1, RGCC, IL1RN, FN1, SPP1, MMP10, LONRF1, CST6, LSP1, SCGB1A1, CRIP2
Column: 13059_2024_3334_MOESM5_ESM.xlsx-IPF-3-gene

Genes (25): DNASE2B, SDC2, CSF1, PDLIM4, SPARC, MMP9, RARRES1, FAIM, FCMR, CTSK, SMIM3, CDA, SLAMF9, GPC4, HCST, CALM3, A2M, MREG, TIMP3, COL22A1, FDX1, CD48, CD84, FCGR2B, EMP1
Column: 13059_2024_3334_MOESM5_ESM.xlsx-IPF-4-gene

Genes (27): C1orf54, DGKH, RHOC, COL4A2, CA2, GALM, CD36, MFSD12, CD276, ARHGAP24, SNCA, PLA2G7, HMG20B, HS3ST2, ZSWIM4, GSDME, CYTL1, SLC44A2, ITGB1BP1, ACOT7, MT-CO3, MGP, GFOD1, CCL3, HSD3B7, ITGA6, FLT1
Column: 13059_2024_3334_MOESM5_ESM.xlsx-IPF-5-gene

Paper: PMC11256449
